Paper: PMC13771026 (part 1 of 2)
Source: Rummagene, which extracts columns of genes from supplementary tables. Genes are given as human symbols even where the study used another organism, and not in the table's order.

Column: 41467_2026_78341_MOESM3_ESM.xlsx-RI-GeneID
Genes (2416): AAAS, AACS, AAMP, AARS1, AASS, AATF, ABCA2, ABCA7, ABCB6, ABCB8, ABCC10, ABCC3, ABCC5, ABCC9, ABCD4, ABCF3, ABHD11, ABHD14A-ACY1, ABHD14B, ABHD16A, ABHD17A, ABHD4, ABL2, ABTB1, ACAA1, ACAD10, ACAD11, ACAD8, ACAD9, ACADM, ACADVL, ACBD4, ACCS, ACD, ACO2, ACP2, ACP6, ACSL3, ACSL4, ACTB, ACTG1, ACTN1, ACTN2, ACTR10, ACTR1B, ACTR3, ACY1, ADA, ADAM17, ADAM32, ADAM9, ADAR, ADARB1, ADAT1, ADCK5, ADCY6, ADD1, ADGRB2, ADGRE5, ADM, ADSL, AEBP1, AFTPH, AGER, AGPS, AHCY, AHI1, AIFM1, AIMP1, AK2, AKAP8L, AKAP9, AKNA, AKR1B1, AKT1, AKT2, ALAD, ALDH3A2, ALG1, ALG5, ALG9, ALKBH6, ALPK1, ALS2, ALS2CL, AMBRA1, AMD1, AMDHD2, AMPD2, AMT, AMZ2, ANAPC4, ANAPC5, ANK3, ANKHD1-EIF4EBP3, ANKRD11, ANKRD13B, ANKRD13D, ANKRD28, ANKRD36B, ANKRD52, ANKRD54, ANKS3, ANKZF1, ANO7, ANTXR1, ANXA2, ANXA4, ANXA5, ANXA6, AP1G1, AP1G2, AP2M1, AP3D1, AP4M1, AP5Z1, APBA3, APBB1, APBB3, APEH, APEX1, APOL3, APTX, AQP3, AQR, ARAP1, ARAP3, AREL1, ARF1, ARF5, ARFGEF2, ARFRP1, ARGLU1, ARHGAP21, ARHGAP23, ARHGAP26, ARHGAP27, ARHGAP32, ARHGAP4, ARHGAP9, ARHGDIA, ARHGEF1, ARHGEF39, ARHGEF4, ARHGEF40, ARID1A, ARID5A, ARL16, ARL6IP4, ARL8A, ARMC10, ARMC9, ARPC3, ARRDC1, ASAH1, ASB13, ASCC2, ASGR1, ASIC3, ASL, ASPM, ASPSCR1, ASTE1, ASXL1, ATAD3A, ATAD3B, ATAT1, ATF4, ATF6, ATG13, ATG16L1, ATG16L2, ATG3, ATG4B, ATG4D, ATG9A, ATL1, ATOSB, ATP13A1, ATP13A2, ATP13A3, ATP1A3, ATP1B1, ATP5F1D, ATP5MC1, ATP5PO, ATP6AP1, ATP6AP2, ATP6V0B, ATP7B, ATPAF2, ATR, ATRIP, ATXN2L, AUP1, AXIN1, B2M, B4GALNT1, B4GALNT3, B4GALNT4, B4GALT3, BACE1, BAG6, BAIAP3, BAP1, BAX, BAZ2A, BBS1, BBS2, BCAM, BCKDHA, BCKDK, BCL2L11, BCL3, BCLAF1, BCO2, BCS1L, BDH2, BECN1, BEND7, BEST1, BET1L, BHLHE40, BICD2, BID, BIRC2, BIRC5, BLTP1, BLTP2, BLVRB, BMAL1, BMI1, BPHL, BRAF, BRAT1, BRD2, BRD9, BRF1, BRIP1, BRMS1, BRPF1, BSCL2, BSDC1, BSG, BTBD19, BTBD3, BTF3, BTN3A1, BTN3A2, BTN3A3, BUD23, C14orf93, C19orf47, C1D, C1QTNF12, C1R, C1orf159, C1orf174, C1orf35, C21orf58, C2CD2L, C6orf136, C8orf58, C9orf72, CACNA2D2, CACNB3, CACTIN, CAD, CALCOCO1, CALM3, CALR, CAMK1, CAMKK1, CANT1, CANX, CAPN1, CAPN10, CAPN2, CAPRIN2, CAPZB, CARD19, CARD8, CARM1, CARS1, CARS2, CASC3, CASKIN2, CASP1, CASP2, CASP4, CATSPER2, CBARP, CC2D1A, CC2D1B, CC2D2A, CCAR2, CCDC125, CCDC14, CCDC150, CCDC157, CCDC159, CCDC180, CCDC24, CCDC28B, CCDC57, CCDC78, CCDC82, CCDC88A, CCDC88B, CCDC90B, CCDC9B, CCHCR1, CCN1, CCNB2, CCNDBP1, CCNG1, CCNK, CCNL2, CCPG1, CCS, CCT6B, CCT8, CD151, CD164, CD274, CD276, CD36, CD46, CD55, CD82, CD9, CDC23, CDC37, CDC40, CDC42SE1, CDCA2, CDCA3, CDCA5, CDCA7, CDHR1, CDIPT, CDK10, CDK11A, CDK16, CDK18, CDK2, CDK20, CDK4, CDK5RAP2, CDK5RAP3, CDON, CEACAM19, CELSR1, CELSR2, CELSR3, CENATAC, CENPI, CENPT, CENPV, CENPX, CEP104, CEP120, CEP131, CEP164, CEP170, CEP192, CEP290, CEP95, CERS2, CERS4, CERT1, CETN2, CFAP119, CFAP20, CFAP298, CFAP410, CFB, CHCHD5, CHCHD7, CHD1L, CHD2, CHD4, CHD6, CHD8, CHD9, CHID1, CHKB, CHMP1A, CHMP2A, CHMP2B, CHRNB1, CHTF18, CHTOP, CIAO1, CIRBP, CIT, CIZ1, CKAP2L, CLCC1, CLCN2, CLCN3, CLCN4, CLCN7, CLEC16A, CLEC2D, CLIP4, CLK1, CLK2, CLK3, CLK4, CLMN, CLN3, CLPP, CLPTM1L, CLTCL1, CLU, CLUH, CNBP, CNNM3, CNOT3, CNPPD1, CNST, CNTRL, CNTROB, COASY, COCH, COG2, COG4, COL1A1, COL4A1, COL6A3, COL7A1, COL9A2, COMMD3, COMMD4, COMMD7, COMT, COMTD1, COP1, COPA, COPB2, COPG1, COPS3, COPS5, COPS6, COQ10A, COQ6, COQ8A, COQ8B, COX4I1, COX7C, CPLANE1, CPNE1, CPSF1, CPSF7, CPT1B, CPT1C, CRACR2B, CRAT, CREB3, CREB3L4, CREBZF, CRELD1, CRIP2, CROCC, CRTC2, CSDE1, CSF1, CSK, CSNK1D, CSNK1G2, CSNK2A1, CSRP1, CSTPP1, CTC1, CTDNEP1, CTNNB1, CTNND1, CTPS1, CTSA, CTSC, CTSD, CTSF, CTSH, CTSK, CTSL, CTSV, CTSZ, CTU2, CUEDC1, CUL2, CUL4B, CUL7, CUL9, CUTA, CWC15, CWC25, CWC27, CXCL2, CXXC1, CYB5A, CYB5D1, CYB5R1, CYB5R3, CYB5R5, CYBA, CYP1A1, CYP4V2, CYP51A1, CYTH2, DALRD3, DAP3, DAPK1, DARS2, DBN1, DBNL, DCAF11, DCAF13, DCAF15, DCAF7, DCTN1, DCTN2, DCUN1D4, DCXR, DDAH2, DDB1, DDIT3, DDR1, DDX1, DDX11, DDX17, DDX19A, DDX20, DDX21, DDX23, DDX24, DDX27, DDX39A, DDX39B, DDX3X, DDX3Y, DDX41, DDX46, DDX47, DDX5, DDX51, DDX52, DDX55, DECR2, DEDD, DEF8, DENND2B, DENND4B, DENND4C, DENND5A, DENND6B, DERL2, DERL3, DET1, DGAT1, DGCR8, DGKA, DGKZ, DHPS, DHRS1, DHRS12, DHRS2, DHX37, DHX38, DHX57, DHX9, DIMT1, DISP1, DKC1, DLG1, DLG3, DLG4, DMAP1, DMD, DMPK, DMTN, DNAH11, DNAH5, DNAJA3, DNAJB11, DNAJB2, DNAJC10, DNAJC11, DNAJC19, DNAJC2, DNAJC4, DNAJC7, DNASE1, DNHD1, DNM1, DNMT1, DOCK6, DOCK9, DPAGT1, DPF1, DPH1, DPH7, DPM1, DPM2, DPP3, DPP7, DPP9, DPY19L3, DRAP1, DRG2, DSN1, DTX3, DUS1L, DUS3L, DUS4L-BCAP29, DUSP22, DVL1, DVL2, DVL3, DXO, DYNC1H1, DYNC1LI1, DYNC2H1, DYNLL1, DYRK1B, DZIP3, E2F4, E4F1, ECHDC2, ECI2, ECM1, ECSIT, EDC4, EDEM3, EED, EEF1A1, EEF1D, EEF2KMT, EEIG1, EFCAB14, EFEMP2, EFTUD2, EGFL8, EGLN2, EHMT1, EHMT2, EIF1, EIF2A, EIF2B4, EIF2B5, EIF3B, EIF3D, EIF3E, EIF3F, EIF3G, EIF3I, EIF3M, EIF4A1, EIF4A2, EIF4G1, EIF4G2, EIF4G3, EIF5, EIF5A, EIF6, ELAC2, ELMO2, ELMOD3, ELOA, ELOB, ELOVL1, ELP1, ELP5, EMC1, EMD, EME1, EME2, EML2, EML3, ENDOV, ENO2, ENOSF1, EOGT, EPB41L2, EPC1, EPHB2, EPHB6, EPN2, EPS8, EPS8L1, EPS8L2, ERBB2, ERBB3, ERCC2, ERCC3, ERCC5, ERCC6L2, ERCC8, ERLEC1, ERLIN1, ESPL1, ESYT1, ESYT3, ETFA, ETHE1, ETV4, EWSR1, EXOC3, EXOC7, EXOSC10, EXOSC2, EXOSC8, EXOSC9, EZH2, F11R, FAAH, FADS3, FAF2, FAH, FAHD2A, FAHD2B, FAM111A, FAM131B, FAM133B, FAM162A, FAM219B, FAM234B, FAM241B, FAM3A, FAM50A, FAM76B, FAN1, FANCA, FANCG, FANCI, FARSA, FASTK, FASTKD4, FBF1, FBL, FBN1, FBRSL1, FBXL6, FBXO11, FBXO7, FBXO8, FBXO9, FCHSD1, FCSK, FDX2, FGFR1, FHIP2B, FIBP, FIG4, FKBP15, FKBP2, FKRP, FLAD1, FLII, FLNA, FLNB, FLOT1, FMNL1, FMR1, FN1, FOXP3, FOXRED1, FRMD5, FSCN2, FTH1, FTSJ1, FTSJ3, FUS, FXR1, FXYD5, FZR1, G3BP1, G3BP2, G6PC3, GABARAPL1, GADD45B, GAK, GALE, GALK1, GALT, GAPDH, GARRE1, GARS1, GBA1, GBF1, GBGT1, GBP1, GCA, GCC2, GCDH, GDI1, GDI2, GDPD3, GET4, GFUS, GGA2, GGA3, GGCX, GGH, GGT1, GHITM, GIGYF1, GINS4, GIT1, GLA, GLG1, GLUD1, GLYR1, GMFG, GMIP, GMPPA, GMPPB, GMPR2, GNAS, GNB2, GNB3, GNL3, GNPTG, GOLGA2, GOLGA3, GOLGA8A, GOLGA8B, GON4L, GORAB, GORASP1, GOSR2, GPAA1, GPAT4, GPATCH2L, GPATCH4, GPC1, GPD2, GPS1, GPS2, GRHL1, GRINA, GRK2, GRN, GRSF1, GSAP, GSDMB, GSDMD, GSS, GSTK1, GSTP1, GSTZ1, GTF2F1, GTF2H2, GTF2H2C, GTF2H4, GTF3C1, GTF3C2, GTPBP2, GTPBP3, GTPBP4, GUK1, H2AZ1, H3-3B, HACL2, HADH, HADHA, HAGHL, HARS1, HARS2, HAT1, HAUS5, HAUS7, HAX1, HCFC1R1, HDAC1, HDAC10, HDAC2, HDAC3, HDAC6, HDAC7, HDAC9, HDGF, HDLBP, HEATR3, HECTD1, HECTD3, HELLS, HEXA, HEXD, HEY1, HFE, HGS, HID1, HINT1, HIP1R, HIRIP3, HK1, HLA-A, HLA-C, HLA-F, HMBS, HMG20B, HMGA1, HMGN1, HMGN2, HMGXB3, HNRNPA1, HNRNPA2B1, HNRNPA3, HNRNPC, HNRNPH1, HNRNPH3, HNRNPL, HNRNPLL, HNRNPM, HNRNPU, HNRNPUL1, HOOK2, HPS4, HRAS, HSBP1, HSD17B10, HSD17B4, HSDL1, HSF1, HSF4, HSP90B1, HSPA5, HSPA9, HSPD1, HSPE1, HSPG2, HSPH1, HTRA2, HTT, HYOU1, HYPK, IARS1, IBTK, IDE, IDH3A, IDH3B, IDI1, IFFO1, IFITM3, IFRD2, IFT122, IFT140, IFT172, IFT22, IFT27, IFT43, IFT80, IFT88, IGF2R, IKBKB, IKBKG, IL11RA, IL12A, IL17RC, IL32, ILF2, ILF3, ILK, ILKAP, IMP4, IMPDH1, IMPDH2, INF2, ING4, INO80E, INPP5J, INPPL1, INTS11, INTS15, INTS3, INTS6, INTS6L, INTS8, INVS, IPO4, IQCC, IQCE, IQCK, IQGAP3, IRAK1, IRF3, IRF7, IRF9, ISCU, ITFG2, ITGA2B, ITGA3, ITGA5, ITGA7, ITGB1, ITGB1BP1, ITIH4, ITPRID2, ITSN1, ITSN2, IZUMO4, JAG1, JAK1, JMJD7-PLA2G4B, JMJD8, JRK, JTB, KANK1, KAT6B, KATNB1, KAZN, KCNAB2, KCNAB3, KCNMA1, KCNN4, KCP, KDM1A, KDM2B, KDM3A, KDM3B, KDM5B, KDM5C, KDM5D, KDM6A, KHDC4, KIAA1217, KIDINS220, KIF22, KIF2A, KIF5A, KIZ, KLC2, KLF6, KLHDC2, KLHDC4, KLHL21, KMT2A, KMT2B, KMT2C, KMT2D, KPNA2, KPNB1, KRI1, KRIT1, KRT18, KRT8, KRT80, KRTCAP2, KTN1, L3MBTL1, L3MBTL2, LAMB1, LAMB2, LAMP1, LAMTOR5, LARGE2, LARP1, LARP7, LARS1, LAS1L, LAT, LCOR, LDLRAP1, LEMD2, LEMD3, LFNG, LGALS9, LIG3, LIMD2, LIME1, LIMS2, LIN37, LLGL1, LMF2, LMLN, LMNA, LOC102724159, LOC102724594, LONP1, LPCAT4, LRCH4, LRP1, LRP8, LRPPRC, LRRC41, LRRC46, LRSAM1, LSM7, LSR, LSS, LTA4H, LTBR, LUC7L, LYPLA2, LYRM9, LZTFL1, LZTR1, LZTS3, MACF1, MAD2L2, MAEA, MAF1, MAGEA11, MAGED1, MAGED4, MAGED4B, MAGOHB, MAMDC4, MAN1B1, MAN2A2, MAN2B1, MAN2C1, MAP1LC3A, MAP2K1, MAP2K2, MAP2K7, MAP3K1, MAP3K12, MAP3K14, MAP3K6, MAP3K7, MAP4K2, MAP7D1, MAPK12, MAPK7, MAPK8IP3, MAPKBP1, MARCHF6, MARF1, MARK2, MARS1, MAT2A, MATR3, MAU2, MBD1, MBD6, MCCC2, MCM3AP, MCM7, MCOLN1, MCRIP1, MCRS1, MDK, MDP1, MECR, MED1, MED12, MED13L, MED15, MED17, MED23, MED25, MED8, MEGF6, MEI1, MEN1, METTL17, METTL22, METTL23, METTL25B, METTL3, METTL4, MFAP2, MFF, MFN2, MFSD12, MFSD2A, MGAT4B, MIB2, MICAL1, MICALL2, MICU2, MIER1, MIF4GD, MIIP, MINK1, MITD1, MITF, MKKS, MKNK2, MKRN1, MKS1, MLF2, MLST8, MLX, MLXIP, MMAB, MMS19, MMS22L, MNMIP1, MOB2, MOCS2, MOGS, MOK, MORF4L1, MOSPD3, MOV10, MPDU1, MPDZ, MPHOSPH8, MPP2, MPPE1, MPV17, MRNIP, MROH1, MROH6, MRPL2, MRPL20, MRPL28, MRPL4, MRPL52, MRPL55, MRPS18A, MRPS22, MRPS24, MRRF, MSH5, MSL1, MSL3, MST1, MSTO1, MT1E, MT2A, MTA1, MTA2, MTCH1, MTF2, MTG1, MTHFD1, MTHFD2, MTM1, MTMR11, MTMR2, MTO1, MTX1, MUS81, MUTYH, MVD, MX1, MXD3, MYBBP1A, MYD88, MYH10, MYH9, MYL3, MYL6, MYL6B, MYLK, MYO18A, MYO5A, MYO7B, MYO9B, MYRF, MYSM1, N4BP2L2, NAA10, NAA25, NAA40, NABP2, NACA, NADSYN1, NAGK, NAGPA, NAMPT, NAPA, NAPEPLD, NAPRT, NARF, NARS1, NAT9, NAXE, NBEAL2, NBPF14, NBPF26, NBPF9, NCAPD2, NCAPD3, NCAPG2, NCAPH2, NCK1, NCKIPSD, NCLN, NCOR2, NDEL1, NDRG2, NDUFA10, NDUFA11, NDUFA5, NDUFAF7, NDUFB10, NDUFB11, NDUFS2, NDUFS3, NDUFS7, NDUFV1, NECAB3, NECAP1, NECAP2, NEDD1, NEDD4L, NEK1, NEK8, NEK9, NELFCD, NELFE, NEMF, NEURL4, NF1, NF2, NFATC4, NFE2L1, NFKB2, NFKBIA, NFKBID, NFKBIZ, NGDN, NGLY1, NICN1, NID2, NIF3L1, NIP7, NISCH, NIT1, NIT2, NKIRAS2, NKTR, NLK, NLRC5, NME3, NME4, NMRAL1, NMT1, NNT, NOL11, NOL8, NONO, NOP16, NOP2, NOP53, NOP56, NOSIP, NOTCH1, NOTCH2NLA, NPC1, NPEPPS, NPFF, NPHP1, NPHP3, NPHP4, NPIPA1, NPIPB4, NPM1, NPM2, NPR2, NPRL2, NR1H2, NR1H3, NR2C1, NR2C2, NR3C1, NRBP2, NRP2, NSD1, NSMAF, NSMCE1, NSMF, NSUN5, NT5C, NT5C2, NT5C3B, NT5DC2, NUBP2, NUCB1, NUCLEOLIN, NUDCD1, NUDT17, NUDT22, NUDT5, NUDT8, NUMA1, NUP160, NUP54, NUP62, NUP85, NUP88, NXF1, OAZ1, OCEL1, ODAD1, OFD1, OGFOD2, OGG1, OGT, ORC2, ORMDL1, OS9, OSBPL2, OSBPL7, OSGEP, OSGEPL1, OST4, OTUB1, OTUD5, OXA1L, OXSM, P2RX4, P2RX6, P2RX7, P3H1, P3H3, P4HA2, P4HB, P4HTM, PA2G4, PABPC1, PABPC4, PACS2, PADI1, PAF1, PAN2, PAQR6, PARN, PARP1, PARP9, PAWR, PAX6, PBXIP1, PCBP2, PCBP4, PCCB, PCK2, PCNX2, PCSK4, PCSK7, PCYT1A, PCYT2, PDCD2L, PDCD6, PDE4DIP, PDGFC, PDHB, PDIA3, PDPR, PDXDC1, PDZD11, PDZD7, PEAR1, PELP1, PER1, PER3, PEX1, PFAS, PFDN5, PFKL, PFKM, PGAP1, PGAP2, PGAP3, PGGHG, PHAF1, PHB1, PHB2, PHC1, PHF1, PHF12, PHF19, PHF21A, PHF6, PHF7, PHF8, PHGDH, PHIP, PHKG2, PHLDB1, PHPT1, PI4KA, PIAS3, PICK1, PIDD1, PIEZO1, PIGA, PIGH, PIGO, PIGQ, PIGS, PIGT, PIGV, PIH1D1, PIK3C2B, PILRB, PIN1, PINK1, PIP4K2C, PIP4P1, PIP5KL1, PISD, PITPNM1, PITRM1, PKD1, PKD1L2, PKD2, PKN1, PLA2G4B, PLAGL1, PLAT, PLCB2, PLCB4, PLCD4, PLCE1, PLD2, PLD3, PLEKHA1, PLEKHA7, PLEKHG3, PLEKHG4, PLEKHH2, PLEKHJ1, PLEKHM2, PLEKHN1, PLK2, PLK3, PLOD3, PLPBP, PLPP5, PLSCR1, PLSCR3, PLXDC1, PLXNB1, PLXNB2, PLXNB3, PML, PMM1, PMM2, PMPCA, PNISR, PNKD, PNKP, PNP, PNPLA2, PNPLA6, PNPLA7, PNPO, PNPT1, PODXL, POGZ, POLD1, POLE3, POLG, POLL, POLM, POLR1A, POLR1C, POLR2G, POLR2I, POLR3C, POLR3GL, POMGNT1, POMT1, POMT2, POMZP3, POP5, POR, PORCN, POU5F1, PPIA, PPIB, PPIE, PPIG, PPIL2, PPM1F, PPM1M, PPME1, PPOX, PPP1CA, PPP1R12C, PPP1R16A, PPP1R35, PPP1R8, PPP2R1B, PPP2R2D, PPP2R3B, PPP2R5D, PPP4C, PPP5C, PPT1, PQBP1, PRC1, PRCP, PRDM5, PREB, PREX1, PRIM1, PRKAG1, PRKAG2, PRKAR1A, PRKCSH, PRKD2, PRKRA, PRMT2, PRMT5, PROSER3, PRP4K, PRPF31, PRPF38B, PRPF39, PRPF40B, PRR11, PRR14, PRR29, PRR5, PRRC2A, PSEN2, PSMA1, PSMA2, PSMA4, PSMB10, PSMB4, PSMB8, PSMB9, PSMC2, PSMC3IP, PSMC4, PSMC5, PSMD11, PSMD12, PSMD13, PSMD2, PSMD4, PSMD8, PSME1, PSME2, PSRC1, PTBP1, PTBP2, PTCD3, PTCH1, PTGES2, PTGR2, PTK7, PTMA, PTPN18, PTPN21, PTPRF, PTPRM, PTPRN, PTPRS, PTTG1, PWWP3A, PXDN, PXN, PYCR1, PYCR2, QARS1, QRICH1, QSER1, QTRT1, R3HCC1, RAB15, RAB18, RAB24, RAB26, RAB34, RAB3GAP1, RAB3GAP2, RAB3IP, RAB4B, RAB7A, RABEPK, RABGGTA, RABGGTB, RABL6, RACK1, RAD17, RAD23A, RAD51D, RAD52, RAD54L2, RAD9A, RAF1, RALGAPA1, RALGDS, RAN, RANBP1, RANBP3, RANGRF, RAPGEF3, RARS2, RASGRP2, RASSF4, RASSF7, RAVER1, RBBP7, RBCK1, RBL2, RBM25, RBM3, RBM33, RBM39, RBM41, RBM45, RBM5, RBM6, RBM8A, RBMX, RBPJ, RC3H2, RCHY1, REC8, RELA, RELB, RELL2, RELN, RELT, RENBP, REPS1, RETREG1, RETREG2, REV1, REX1BD, RFC5, RFNG, RGL2, RGL3, RGP1, RGS12, RGS2, RGS4, RHBDF1, RHBDF2, RHOA, RHOC, RHOT2, RHPN1, RIN1, RIN3, RIOK1, RIOK3, RIPOR1, RLIG1, RMC1, RMND1, RMND5B, RMP64, RNASEH2A, RNASEH2B, RNASEH2C, RNASEK, RND3, RNF10, RNF123, RNF126, RNF167, RNF19A, RNF207, RNF213, RNF214, RNF215, RNF220, RNF25, RNF40, RNF44, RNH1, RNPC3, RNPEPL1, ROBO3, ROMO1, RP9, RPAIN, RPAP1, RPGR, RPL10, RPL10A, RPL11, RPL13, RPL13A, RPL14, RPL17, RPL18, RPL18A, RPL19, RPL23, RPL27, RPL28, RPL3, RPL30, RPL31, RPL37A, RPL38, RPL4, RPL6, RPL7A, RPL8, RPL9, RPLP0, RPLP1, RPP21, RPP30, RPRD1A, RPS10, RPS11, RPS13, RPS15, RPS15A, RPS16, RPS17, RPS18, RPS2, RPS20, RPS23, RPS26, RPS27, RPS27A, RPS27L, RPS28, RPS3, RPS4X, RPS6KB1, RPS6KB2, RPS6KL1, RPS7, RPS9, RPSA, RRAS, RREB1, RRM2, RRP12, RSKR, RSL24D1, RSRC2, RSRP1, RTF2, RTTN, RUSC1, RUVBL2, RWDD2B, RXYLT1, SAFB, SAMD4A, SAMD9L, SAMHD1, SAP30BP, SART1, SASS6, SAT2, SBF1, SBNO2, SCAMP2, SCARB1, SCARB2, SCARF1, SCFD1, SCHIP1, SCLY, SCNN1D, SCRIB, SCRN2, SCYL1, SDC3, SDR39U1, SEC13, SEC14L1, SEC14L2, SEC24C, SEC31B, SELENOM, SELENOS, SEMA3B, SEMA4B, SEPTIN4, SEPTIN5, SEPTIN7, SERAC1, SETD4, SETD5, SETD6, SETMAR, SF1, SF3A2, SF3B1, SFI1, SFT2D1, SGCE, SGK1, SGSM2, SGSM3, SGTA, SH3BP2, SH3TC1, SH3TC2, SHFL, SHISA5, SHKBP1, SHMT2, SIDT2, SIGMAR1, SIMC1, SIPA1, SIPA1L1, SIRT2, SIRT5, SIRT6, SIRT7, SKIC2, SKIC3, SKP2, SLAIN2, SLC10A3, SLC12A4, SLC15A3, SLC16A3, SLC20A1, SLC22A5, SLC25A1, SLC25A11, SLC25A3, SLC25A37, SLC25A39, SLC25A45, SLC26A6, SLC29A1, SLC2A1, SLC2A11, SLC2A4RG, SLC2A6, SLC33A1, SLC33A2, SLC35A5, SLC35B1, SLC35H1, SLC37A4, SLC38A7, SLC38A9, SLC39A10, SLC39A9, SLC3A2, SLC41A3, SLC44A1, SLC44A2, SLC48A1, SLC4A11, SLC4A2, SLC52A2, SLC5A6, SLC66A1, SLC75A1, SLC9A5, SLC9A6, SLFN13, SLU7, SMAD4, SMARCA1, SMARCB1, SMARCC2, SMARCD3, SMARCE1, SMC3, SMC4, SMCHD1, SMIM15, SMIM7, SMPD4, SMTN, SMYD2, SNAP23, SNAPC4, SNRNP25, SNRNP48, SNRPA1, SNRPB, SNRPE, SNX14, SNX16, SNX17, SNX21, SNX27, SNX9, SORBS3, SPAG4, SPAG5, SPAG7, SPAG8, SPATA20, SPATA7, SPECC1L, SPEF1, SPEF2, SPEG, SPG11, SPG7, SPHK1, SPIN3, SPOCD1, SPRYD3, SPSB3, SPTAN1, SPTLC1, SRA1, SREBF1, SREK1, SRP14, SRP54, SRRM1, SRRM2, SRSF1, SRSF2, SRSF4, SRSF5, SRSF7, SSB, SSBP3, SSBP4, SSC5D, SSH3, SSR2, SSR4, SSRP1, SSX2IP, ST3GAL1, STAG2, STAMBP, STAR, STARD3, STARD3NL, STARD5, STARD9, STAT2, STAT3, STAT5B, STAT6, STIL, STING1, STK11, STK40, STMN1, STOML2, STRADA, STRIP1, STRN4, STUB1, STX10, STX16, STX18, STX4, STXBP2, SUGP2, SUN1, SUN2, SUOX, SUPT7L, SYMPK, SYNE1, SYNE2, SYTL3, SYVN1, SZT2, TAB3, TACO1, TAF1, TAF11, TAF15, TAF1C, TAF1D, TAF2, TAF6, TAF8, TAF9, TAF9B, TAFAZZIN, TAMM41, TANC1, TAPBPL, TARDBP, TATDN1, TBC1D10A, TBC1D20, TBC1D25, TBCA, TBCD, TBCE, TBK1, TBL3, TCEA2, TCEAL4, TCF25, TCF3, TCF4, TCIRG1, TCOF1, TCTN1, TCTN3, TDG, TDRKH, TECR, TEDC2, TEPSIN, TERF2, TFAP2A, TFAP4, TFG, TFPI, TFR2, TGFB1I1, TGFBI, THADA, THAP7, THBS1, THOC1, THOC6, THOP1, THRAP3, TIAL1, TIE1, TIMCC, TIMELESS, TIMM10B, TIMM17B, TIMM21, TINAGL1, TINF2, TJAP1, TJP2, TK2, TKFC, TLE2, TLK2, TLN2, TM4SF1, TM7SF2, TMC6, TMED9, TMEM106A, TMEM107, TMEM116, TMEM120A, TMEM126B, TMEM132A, TMEM138, TMEM141, TMEM147, TMEM150A, TMEM161A, TMEM161B, TMEM175, TMEM184A, TMEM191B, TMEM191C, TMEM205, TMEM208, TMEM218, TMEM222, TMEM234, TMEM25, TMEM259, TMEM33, TMEM41B, TMEM52, TMEM59L, TMEM67, TMEM79, TMEM80, TMEM8B, TMEM94, TMEM98, TMSB4X, TMTC4, TMUB2, TMX2, TNFAIP2, TNFRSF10B, TNFRSF25, TNFSF13, TNRC6A, TNS1, TNS2, TNS3, TNXB, TONSL, TOP1, TOP3B, TOPBP1, TOX4, TP53, TPCN1, TPM1, TPM2, TPM3, TPM4, TPP1, TPP2, TPR, TPT1, TRA2A, TRABD, TRAF4, TRAPPC2L, TRAPPC4, TRAPPC6B, TRIM16, TRIM2, TRIM27, TRIM28, TRIM33, TRIM41, TRIM6, TRIM66, TRIP10, TRIP6, TRMT1, TRMT13, TRMT2B, TRMT6, TRNAU1AP, TRO, TRPC4, TRPM4, TRPM7, TRPT1, TSC1, TSC2, TSEN2, TSEN54, TSFM, TSLIG2, TSLIG3C, TSNAXIP1, TSPAN17, TSPAN31, TSPAN4, TSPYL2, TTC14, TTC19, TTC21B, TTC23, TTC3, TTC31, TTC5, TTC8, TTLL3, TUBA1A, TUBA1B, TUBB2B, TUBB6, TUBG1, TUBGCP2, TUBGCP4, TUBGCP6, TWF2, TXNIP, TXNRD2, U2AF1, U2AF1L4, UAP1L1, UBA5, UBA52, UBAP2, UBC, UBE2D3, UBE2Q1, UBE2T, UBE2V1, UBE3A, UBL5, UBQLN1, UBR1, UBXN1, UBXN11, UBXN4, UBXN6, UCHL1, UCK1, UCKL1, UFD1, UGP2, UHMK1, ULK2, ULK3, UNC119, UNC45A, UNC93B1, UPF1, UQCRC1, UROD, USF2, USP11, USP14, USP15, USP16, USP21, USP34, USP39, USP42, USP5, VAMP1, VARS1, VARS2, VASH2, VAT1, VCF2, VCP, VDAC2, VILL, VIM, VLDLR, VMA12, VPS13B, VPS13D, VPS16, VPS26C, VPS28, VPS37A, VPS51, VPS52, VPS53, VRK1, WAC, WBP1, WDR11, WDR12, WDR13, WDR19, WDR24, WDR45, WDR46, WDR54, WDR55, WDR6, WDR62, WDR70, WDR73, WDR74, WDR83, WDR90, WDR91, WDTC1, WHR1, WHRN, WRAP53, WWP2, XAB2, XBP1, XPNPEP1, XPO1, XPOT, XRCC1, YARS1, YBX3, YDJC, YIF1A, YIF1B, YIPF3, YJU2B, YKT6, YWHAB, ZBED11, ZBTB17, ZC3H11A, ZC3H14, ZC3H18, ZCCHC18, ZCCHC8, ZCRB1, ZDHHC11B, ZDHHC12, ZDHHC13, ZDHHC23, ZDHHC4, ZDHHC5, ZDHHC6, ZFAND1, ZFAND2B, ZFC3H1, ZFP62, ZFP69B, ZFPL1, ZFYVE19, ZFYVE26, ZGPAT, ZKSCAN1, ZMIZ2, ZMYM2, ZMYM5, ZNF10, ZNF12, ZNF160, ZNF226, ZNF232, ZNF248, ZNF266, ZNF276, ZNF3, ZNF311, ZNF317, ZNF34, ZNF383, ZNF419, ZNF438, ZNF446, ZNF517, ZNF532, ZNF593, ZNF598, ZNF600, ZNF653, ZNF655, ZNF662, ZNF692, ZNF7, ZNF76, ZNF789, ZNG1A, ZSWIM7, ZSWIM8, ZWINT, ZYX, ZZZ3
